Source: Rummagene, which extracts columns of genes from supplementary tables. Genes are given as human symbols even where the study used another organism, and not in the table's order.

Genes (9): ABCG2 CASP3 WEE1 PROM1 CASP9 POU5F1 TCEAL1 GAPDH CASP8
Column: JCPR-45-614.nxml-Table_1-Gene_symbol

Paper: PMC12478808
